Paper: PMC8147689
Gene lists read by software from the paper's tables and supplementary files (Rummagene). Names were converted to human gene symbols, whatever the organism studied; row order is not kept.

Column: fimmu-12-666223.nxml--Authors_Ref
Genes (7): IL10 IL17A IL1B IL2 IL4 IL6 TNF
